Paper: PMC9128203
Gene lists read by software from the paper's tables and supplementary files (Rummagene). Names were converted to human gene symbols, whatever the organism studied; row order is not kept.

Column: 13073_2022_1058_MOESM2_ESM.xlsx-S5-Table_S5_HLA_Amino_Acid_Polymorphism_Associations; 13073_2022_1058_MOESM2_ESM.xlsx-S9-Table_S9_HLA_Allele_Frequencies_by_Study
Caption: Similar to our previous study of White British individuals [3], we identified 943**2**  Additional file 2: Table S2. HLA Allele Associations. Table S3. Allele Associations: Additive vs. Dominant Model. Table S4. HLA Heterogeneity Test. Table S5. HLA Amino Acid Polymorphism Associations. Table S8. SuSiE Credible Set Results. Table S9. HLA Allele Frequencies by Study. Table S10. List of SNPs in the Credible Sets Excluded from eQTL Analyses. Table S11. eQTL Results for All Credible Set SNPs. Table S13. eQTL Fine-Mapping Results. Table S15. Amino Acids in the Credible Sets and Their Corresponding HLA Alleles. Table S20. Replication Meta-Analysis Results
Genes (6): HLA-A, HLA-B, HLA-C, HLA-DQA1, HLA-DQB1, HLA-DRB1

Column: 13073_2022_1058_MOESM2_ESM.xlsx-S11-Unnamed_3
Genes (11): CCHCR1, HLA-B, HLA-DQA1, HLA-DQA2, HLA-DQB1, HLA-DQB2, HLA-DRB5, PPT2, PSMB9, TAP1, TAP2
